Paper: PMC12683111
Gene lists read by software from the paper's tables and supplementary files (Rummagene). Names were converted to human gene symbols, whatever the organism studied; row order is not kept.

Column: main.nxml-Table_3-Gene
Genes (11): DNMT1, DNMT3A, DNMT3B, GAPDH, MYF5, MYH6, MYOD1, MYOG, TET1, TET2, TET3
